Paper: PMC7471912
Source: Rummagene, which extracts columns of genes from supplementary tables. Genes are given as human symbols even where the study used another organism, and not in the table's order.

Column: 41419_2020_2927_MOESM3_ESM.docx-2-Genes
Caption: Supplementary Tables
Genes (9): CXCL16 THBS1 ICAM1 VEGFA SPHK1 PDGFA PDGFB IRS1 IL6

Column: 41419_2020_2927_MOESM3_ESM.docx-3-Upstream_Regulator
Caption: Supplementary Tables
Genes (27): HIF1A EP300 DDIT3 SMAD3 EPAS1 ETS1 KLF4 MTPN FOXL2 STAT1 ATF2 KLF6 CEBPD IRF7 HDAC7 RELA NFKBIB IRF1 E2F3 PML STAT2 IRF3 STAT3 STAT4 KLF5 IFI16 CEBPB
